Paper: PMC9253426 (part 1 of 2)
Source: Rummagene, which extracts columns of genes from supplementary tables. Genes are given as human symbols even where the study used another organism, and not in the table's order.

Column: Table_1.xlsx-Sheet1-Cholesterol_Biosynthesis
Caption: R package, Immuno-Oncology Biological Research (IOBR), 114 metabolism-related pathways with gene lists were extracted (**Supplementary Table 1**)  114 metabolism-related pathways with gene lists  Click here for additional data file
Genes (24): ACAT2, CYP51A1, DHCR24, DHCR7, EBP, FDFT1, FDPS, GGPS1, HMGCR, HMGCS1, HSD17B7, IDI1, LBR, LIPA, LSS, MSMO1, MVD, MVK, NSDHL, PMVK, SC5D, SOAT1, SQLE, TM7SF2

Column: Table_1.xlsx-Sheet1-Citric_Acid_Cycle
Genes (32): ACLY, ACO1, ACO2, CS, DLAT, DLD, DLST, FH, IDH1, IDH2, IDH3A, IDH3B, IDH3G, MDH1, MDH2, MPC1, OGDH, OGDHL, PC, PCK1, PCK2, PDHA1, PDHA2, PDHB, PDHX, SDHA, SDHB, SDHC, SDHD, SUCLA2, SUCLG1, SUCLG2

Column: Table_1.xlsx-Sheet1-Cyclooxygenase_Arachidonic_Acid_Metabolism
Genes (6): ANXA1, MKNK1, PLA2G4A, PTGS1, PTGS2, VIM

Column: Table_1.xlsx-Sheet1-Prostaglandin_Biosynthesis
Genes (10): AKR1A1, AKR1B1, AKR1C3, CBR1, HPGDS, PRXL2B, PTGDS, PTGES, PTGES2, PTGES3

Column: Table_1.xlsx-Sheet1-Purine_Biosynthesis
Genes (20): ADSL, ADSS1, ADSS2, AK1, AK2, AK3, AK4, AK5, ATIC, GART, GMPS, IMPDH1, IMPDH2, PAICS, PFAS, PPAT, PRPS1, PRPS1L1, PRPS2, TAF9

Column: Table_1.xlsx-Sheet1-Pyrimidine_Biosynthesis
Genes (12): CAD, CMPK1, CMPK2, CTPS1, CTPS2, DHODH, NME1, NME2, NME3, NME4, NME6, UMPS

Column: Table_1.xlsx-Sheet1-Epinephrine_Biosynthesis
Genes (6): DBH, DDC, PNMT, QDPR, SLC18A2, TH

Column: Table_1.xlsx-Sheet1-Norepinephrine_Biosynthesis
Genes (5): DBH, DDC, QDPR, SLC18A2, TH

Column: Table_1.xlsx-Sheet1-Fatty_Acid_Degradation
Genes (65): ABCD1, ABCD2, ACAA1, ACAA2, ACAD9, ACADL, ACADM, ACADS, ACADSB, ACADVL, ACAT1, ACAT2, ACOX1, ACOX3, ACSBG1, ACSBG2, ACSL1, ACSL3, ACSL4, ACSL5, ACSL6, ACSM1, ACSM2A, ACSM2B, ACSM3, ACSM4, ACSS1, ACSS2, ACSS3, ADH1A, ADH1B, ADH1C, ADH4, ADH5, ADH6, ADH7, ALDH1B1, ALDH2, ALDH3A2, ALDH7A1, ALDH9A1, CPT1A, CPT1B, CPT1C, CPT2, CRAT, CROT, CYP4A11, CYP4A22, ECHS1, ECI1, ECI2, EHHADH, ETFA, ETFB, ETFDH, GCDH, HADH, HADHA, HADHB, HSD17B10, PEX11G, PEX13, PEX14, SLC25A20

Column: Table_1.xlsx-Sheet1-Fatty_Acid_Elongation
Genes (33): ACAA2, ACACA, ACACB, ACLY, ACOT1, ACOT2, ACOT4, ACOT7, ECHS1, ELOVL1, ELOVL2, ELOVL3, ELOVL4, ELOVL5, ELOVL6, ELOVL7, FASN, HACD1, HACD2, HACD3, HACD4, HADH, HADHA, HADHB, HSD17B10, HSD17B12, MCAT, MECR, OLAH, OXSM, PPT1, PPT2, TECR

Column: Table_1.xlsx-Sheet1-Fatty_Acid_Biosynthesis
Genes (13): ACACA, ACACB, ACSBG1, ACSBG2, ACSL1, ACSL3, ACSL4, ACSL5, ACSL6, FASN, MCAT, OLAH, OXSM

Column: Table_1.xlsx-Sheet1-Folate_One_Carbon_Metabolism
Genes (33): ALDH1L1, ALDH1L2, AMT, ATIC, DHFR, DHFR2, DLD, DMGDH, FOLH1, FOLR1, FOLR2, FPGS, FTCD, GART, GCSH, GGH, GLDC, MTFMT, MTHFD1, MTHFD1L, MTHFD2, MTHFD2L, MTHFR, MTHFS, MTR, MTRR, SARDH, SHMT1, SHMT2, SLC19A1, SLC25A32, SLC46A1, TYMS

Column: Table_1.xlsx-Sheet1-Folate_biosynthesis
Genes (14): ALPG, ALPI, ALPL, ALPP, DHFR, DHFR2, FPGS, GCH1, GGH, MOCS1, MOCS2, PTS, QDPR, SPR

Column: Table_1.xlsx-Sheet1-Gluconeogenesis
Genes (75): ACSS1, ACSS2, ADH1A, ADH1B, ADH1C, ADH4, ADH5, ADH6, ADH7, ADPGK, AKR1A1, ALDH1A3, ALDH1B1, ALDH2, ALDH3A1, ALDH3A2, ALDH3B1, ALDH3B2, ALDH7A1, ALDH9A1, ALDOA, ALDOB, ALDOC, BPGM, DLAT, DLD, ENO1, ENO2, ENO3, FBP1, FBP2, G6PC1, G6PC2, G6PC3, GALM, GAPDH, GAPDHS, GCK, GOT1, GOT2, GPI, HK1, HK2, HK3, HKDC1, LDHA, LDHAL6A, LDHAL6B, LDHB, LDHC, MDH2, MPC1, PANK1, PC, PCK1, PCK2, PDHA1, PDHA2, PDHB, PFKFB1, PFKL, PFKM, PFKP, PGAM1, PGAM2, PGAM4, PGK1, PGK2, PGM1, PGM2, PKLR, SLC25A11, SLC2A2, SLC37A4, TPI1

Column: Table_1.xlsx-Sheet1-Glycolysis
Genes (71): ACSS1, ACSS2, ADH1A, ADH1B, ADH1C, ADH4, ADH5, ADH6, ADH7, ADPGK, AKR1A1, ALDH1A3, ALDH1B1, ALDH2, ALDH3A1, ALDH3A2, ALDH3B1, ALDH3B2, ALDH7A1, ALDH9A1, ALDOA, ALDOB, ALDOC, BPGM, DLAT, DLD, ENO1, ENO2, ENO3, FBP1, FBP2, G6PC1, G6PC2, GALM, GAPDH, GAPDHS, GCK, GPI, HK1, HK2, HK3, HKDC1, LDHA, LDHAL6A, LDHAL6B, LDHB, LDHC, PANK1, PCK1, PCK2, PDHA1, PDHA2, PDHB, PFKFB1, PFKFB2, PFKFB3, PFKFB4, PFKL, PFKM, PFKP, PGAM1, PGAM2, PGAM4, PGK1, PGK2, PGM1, PGM2, PKLR, PKM, SLC2A2, TPI1

Column: Table_1.xlsx-Sheet1-Glycogen_Biosynthesis
Genes (18): GBE1, GCK, GSK3A, GSK3B, GYG1, GYS1, GYS2, PGM1, PGM2, PGM3, PPP1CA, PPP1CB, PPP1CC, PPP1R3A, PPP1R3B, PPP1R3C, PPP1R3D, PPP1R3E

Column: Table_1.xlsx-Sheet1-Glycogen_Degradation
Genes (24): AGL, CALM1, CALM2, CALM3, G6PC1, PGM1, PGM2, PGM3, PHKA1, PHKA2, PHKB, PHKG1, PHKG2, PPP1CA, PPP1CB, PPP1CC, PPP1R3A, PPP1R3B, PPP1R3C, PPP1R3D, PPP1R3E, PYGB, PYGL, PYGM

Column: Table_1.xlsx-Sheet1-Heme_Biosynthesis
Genes (9): ALAD, ALAS1, ALAS2, CPOX, FECH, HMBS, PPOX, UROD, UROS

Column: Table_1.xlsx-Sheet1-Hexosamine_Biosynthesis
Genes (7): GFPT1, GNPNAT1, GPI, OGA, OGT, PGM3, UAP1

Column: Table_1.xlsx-Sheet1-Homocysteine_Biosynthesis
Genes (18): AHCY, CARM1, COMT, DOT1L, GAMT, HNMT, MRM2, MTHFR, NNMT, PCMT1, PEMT, PNMT, PRMT1, PRMT5, PRMT6, RNMT, SETDB1, SUV39H2

Column: Table_1.xlsx-Sheet1-Remethylation
Genes (10): AHCY, ALDH7A1, BHMT, CHDH, MAT2A, MAT2B, MTHFR, MTR, MTRR, PEMT

Column: Table_1.xlsx-Sheet1-Ketone_Biosynthesis_and_Metabolism
Genes (10): AACS, ACAT1, ACAT2, BDH1, BDH2, HMGCL, HMGCS1, HMGCS2, OXCT1, OXCT2

Column: Table_1.xlsx-Sheet1-Kynurenine_Metabolism
Genes (12): AADAT, ACMSD, AFMID, GOT2, HAAO, IDO1, IDO2, KMO, KYAT1, KYAT3, KYNU, TDO2

Column: Table_1.xlsx-Sheet1-Methionine_Cycle
Genes (48): AHCY, AMD1, BHMT, CARM1, CBS, CHDH, COMT, CTH, DNMT1, DNMT3A, DNMT3B, DOT1L, EZH2, GAMT, GNMT, HNMT, IL4I1, KMT5A, MAT1A, MAT2A, MAT2B, MRM2, MSRB2, MSRB3, MTAP, MTFMT, MTHFR, MTR, MTRR, NNMT, PCMT1, PEMT, PNMT, PRMT1, PRMT2, PRMT3, PRMT5, PRMT6, PRMT7, RNMT, SETD7, SETDB1, SHMT1, SMS, SMYD2, SRM, SUV39H1, SUV39H2

Column: Table_1.xlsx-Sheet1-Pentose_Phosphate
Genes (30): ALDOA, ALDOB, ALDOC, DERA, FBP1, FBP2, G6PD, GLYCTK, GPI, H6PD, IDNK, PFKL, PFKM, PFKP, PGD, PGLS, PGM1, PGM2, PRPS1, PRPS1L1, PRPS2, RBKS, RGN, RPE, RPEL1, RPIA, TALDO1, TKT, TKTL1, TKTL2

Column: Table_1.xlsx-Sheet1-Nicotinamide_Adenine_Metabolism
Genes (18): GAPDH, GOT1, GOT2, GPD1, GPD2, MDH1, MDH2, NADK, NADK2, NNT, SLC1A3, SLC22A13, SLC25A11, SLC25A12, SLC25A13, SLC36A4, SLC5A8, SLC7A5

Column: Table_1.xlsx-Sheet1-ADP-Ribosylation
Genes (26): APLF, BST1, CD38, CHFR, MACROD1, MACROD2, OARD1, PARG, PARP1, PARP10, PARP11, PARP12, PARP14, PARP15, PARP16, PARP2, PARP3, PARP4, PARP6, PARP8, PARP9, RNF146, TIPARP, TNKS, TNKS2, ZC3HAV1

Column: Table_1.xlsx-Sheet1-Nicotinamide_Adenine_Dinucleotide_Biosynthesis
Genes (9): NADSYN1, NAMPT, NAPRT, NMNAT1, NMNAT2, NMNAT3, NMRK1, NMRK2, QPRT

Column: Table_1.xlsx-Sheet1-Nicotinate_and_Nicotinamide_Metabolism
Genes (29): AOX1, BST1, CD38, ENPP1, ENPP3, NADK, NADK2, NADSYN1, NAMPT, NAPRT, NMNAT1, NMNAT2, NMNAT3, NMRK1, NMRK2, NNMT, NNT, NT5C, NT5C1A, NT5C1B, NT5C1B-RDH14, NT5C2, NT5C3A, NT5C3B, NT5E, NT5M, NUDT12, PNP, QPRT

Column: Table_1.xlsx-Sheet1-Sirtuin_Nicotinamide_Metabolism
Genes (7): SIRT1, SIRT2, SIRT3, SIRT4, SIRT5, SIRT6, SIRT7

Column: Table_1.xlsx-Sheet1-Polyamine_Biosynthesis
Genes (13): AMD1, AZIN1, MAT2A, MAT2B, OAZ1, OAZ2, OAZ3, ODC1, PAOX, SAT1, SMOX, SMS, SRM

Column: Table_1.xlsx-Sheet1-Pyruvate_Metabolism
Genes (48): ACACA, ACACB, ACAT1, ACAT2, ACOT12, ACSS1, ACSS2, ACYP1, ACYP2, AKR1B1, ALDH1B1, ALDH2, ALDH3A2, ALDH7A1, ALDH9A1, DLAT, DLD, FH, GLO1, GRHPR, HAGH, HAGHL, LDHA, LDHAL6A, LDHAL6B, LDHB, LDHC, LDHD, MDH1, MDH2, ME1, ME2, ME3, PC, PCK1, PCK2, PDHA1, PDHA2, PDHB, PDHX, PDK1, PDK2, PDK3, PDK4, PDP1, PDP2, PKLR, PKM

Column: Table_1.xlsx-Sheet1-Retinoic_Acid_Metabolism
Genes (18): ALDH1A1, ALDH1A2, ALDH1A3, CES1, CRABP1, CRABP2, CYP26A1, CYP26B1, CYP26C1, DHRS9, FABP5, LRAT, RBP1, RBP4, RDH10, RDH16, STRA6, TTR

Column: Table_1.xlsx-Sheet1-Retinoid_Metabolism
Genes (15): ABCA4, LRAT, OPN1LW, OPN1MW, OPN1SW, RBP1, RBP3, RDH10, RDH11, RDH12, RDH5, RDH8, RHO, RLBP1, RPE65

Column: Table_1.xlsx-Sheet1-Retinol_Metabolism
Genes (87): ABCA1, ADH1A, ADH1B, ADH1C, ADH4, ADH5, ADH6, ADH7, AKR1B10, ALDH1A1, ALDH1A2, AOX1, AWAT1, AWAT2, BCO1, CD36, CYP1A1, CYP1A2, CYP26A1, CYP26B1, CYP26C1, CYP2A13, CYP2A6, CYP2A7, CYP2B6, CYP2C18, CYP2C19, CYP2C8, CYP2C9, CYP2S1, CYP3A4, CYP3A43, CYP3A5, CYP3A7, CYP4A11, CYP4A22, DGAT1, DHRS3, DHRS4, DHRS4L2, DHRS9, DNAJB11, ERP29, HSD17B6, HSP90B1, HSPA5, HYOU1, LRAT, PDIA2, PDIA4, PDIA6, PLB1, PNLIP, PNLIPRP2, PNPLA4, PPIB, RBP2, RDH10, RDH11, RDH12, RDH16, RDH5, RDH8, RETSAT, RPE65, SCARB1, SDF2L1, SDR16C5, UGT1A1, UGT1A10, UGT1A3, UGT1A4, UGT1A5, UGT1A6, UGT1A7, UGT1A8, UGT1A9, UGT2A1, UGT2A2, UGT2A3, UGT2B10, UGT2B11, UGT2B15, UGT2B17, UGT2B28, UGT2B4, UGT2B7

Column: Table_1.xlsx-Sheet1-Steroid_Hormone_Metabolism
Genes (60): AKR1C1, AKR1C2, AKR1C3, AKR1C4, AKR1D1, COMT, CYP11A1, CYP11B1, CYP11B2, CYP17A1, CYP19A1, CYP1A1, CYP1B1, CYP21A2, CYP3A4, CYP3A43, CYP3A5, CYP3A7, CYP7A1, CYP7B1, FDX1, FDXR, HSD11B1, HSD11B2, HSD17B1, HSD17B12, HSD17B2, HSD17B3, HSD17B6, HSD17B7, HSD17B8, HSD3B1, HSD3B2, POR, SRD5A1, SRD5A2, SRD5A3, STAR, STS, SULT1E1, SULT2B1, UGT1A1, UGT1A10, UGT1A3, UGT1A4, UGT1A5, UGT1A6, UGT1A7, UGT1A8, UGT1A9, UGT2A1, UGT2A2, UGT2A3, UGT2B10, UGT2B11, UGT2B15, UGT2B17, UGT2B28, UGT2B4, UGT2B7

Column: Table_1.xlsx-Sheet1-Aldosterone_Biosynthesis
Genes (8): CYP11A1, CYP11B1, CYP11B2, CYP21A2, FDX1, FDXR, POR, STAR

Column: Table_1.xlsx-Sheet1-Cortisol_Biosynthesis
Genes (11): CYP11A1, CYP11B1, CYP11B2, CYP17A1, CYP21A2, FDX1, FDXR, HSD3B1, HSD3B2, POR, STAR

Column: Table_1.xlsx-Sheet1-Estradiol_Biosynthesis
Genes (15): CYP11A1, CYP17A1, CYP19A1, FDX1, FDXR, HSD17B1, HSD17B2, HSD17B3, HSD3B1, HSD3B2, POR, STAR, STS, SULT1E1, SULT2A1

Column: Table_1.xlsx-Sheet1-Testosterone_Biosynthesis
Genes (14): CYP11A1, CYP17A1, FDX1, FDXR, HSD17B2, HSD17B3, HSD3B1, HSD3B2, POR, SRD5A1, SRD5A2, STAR, STS, SULT2A1

Column: Table_1.xlsx-Sheet1-Urea_Cycle
Genes (14): ARG1, ARG2, ASL, ASS1, CPS1, GLS2, GLUD1, GOT2, GPT, OTC, SLC1A4, SLC1A5, SLC25A12, SLC25A15

Column: Table_1.xlsx-Sheet1-Pentose_and_Glucuronate_Interconversions
Genes (36): AKR1A1, AKR1B1, AKR1B10, ALDH1B1, ALDH2, ALDH3A2, CRYL1, DCXR, DHDH, GUSB, KL, RPE, RPEL1, SORD, UGDH, UGP2, UGT1A1, UGT1A10, UGT1A3, UGT1A4, UGT1A5, UGT1A6, UGT1A7, UGT1A8, UGT1A9, UGT2A1, UGT2A2, UGT2A3, UGT2B10, UGT2B11, UGT2B15, UGT2B17, UGT2B28, UGT2B4, UGT2B7, XYLB

Column: Table_1.xlsx-Sheet1-Fructose_and_Mannose_Metabolism
Genes (33): AKR1B1, AKR1B10, ALDOA, ALDOB, ALDOC, ENOSF1, FBP1, FBP2, FCSK, FPGT, GFUS, GMDS, GMPPA, GMPPB, HK1, HK2, HK3, HKDC1, KHK, MPI, PFKFB1, PFKFB2, PFKFB3, PFKFB4, PFKL, PFKM, PFKP, PMM1, PMM2, SORD, TIGAR, TKFC, TPI1

Column: Table_1.xlsx-Sheet1-Galactose_Metabolism
Genes (31): AKR1B1, AKR1B10, B4GALT1, B4GALT2, G6PC1, G6PC2, G6PC3, GAA, GALE, GALK1, GALM, GALT, GANC, GCK, GLA, GLB1, HK1, HK2, HK3, HKDC1, LALBA, LCT, MGAM, MGAM2, PFKL, PFKM, PFKP, PGM1, PGM2, SI, UGP2

Column: Table_1.xlsx-Sheet1-Ascorbate_and_Aldrate_Metabolism
Genes (27): ALDH1B1, ALDH2, ALDH3A2, ALDH7A1, ALDH9A1, MIOX, RGN, UGDH, UGT1A1, UGT1A10, UGT1A3, UGT1A4, UGT1A5, UGT1A6, UGT1A7, UGT1A8, UGT1A9, UGT2A1, UGT2A2, UGT2A3, UGT2B10, UGT2B11, UGT2B15, UGT2B17, UGT2B28, UGT2B4, UGT2B7

Column: Table_1.xlsx-Sheet1-Starch_and_Suctose_Metabolism
Genes (36): AGL, AMY1A, AMY1B, AMY1C, AMY2A, AMY2B, ENPP1, ENPP3, G6PC1, G6PC2, G6PC3, GAA, GANC, GBA3, GBE1, GCK, GPI, GYG1, GYG2, GYS1, GYS2, HK1, HK2, HK3, HKDC1, MGAM, MGAM2, PGM1, PGM2, PGM2L1, PYGB, PYGL, PYGM, SI, TREH, UGP2

Column: Table_1.xlsx-Sheet1-Amino_Sugar_and_Nucleotide_Sugar_Metabolism
Genes (48): AMDHD2, CHIA, CHIT1, CMAS, CYB5R1, CYB5R2, CYB5R3, CYB5R4, CYB5R5, FCSK, FPGT, GALE, GALK1, GALT, GCK, GFPT1, GFPT2, GFUS, GMDS, GMPPA, GMPPB, GNE, GNPDA1, GNPDA2, GNPNAT1, GPI, HEXA, HEXB, HK1, HK2, HK3, HKDC1, MPI, NAGK, NANP, NANS, NPL, PGM1, PGM2, PGM3, PMM1, PMM2, RENBP, UAP1, UAP1L1, UGDH, UGP2, UXS1

Column: Table_1.xlsx-Sheet1-Glyoxylate_and_Dicarboxylate_Metabolism
Genes (28): ACAT1, ACAT2, ACO1, ACO2, AFMID, AGXT, AMT, CAT, CS, DLD, GCSH, GLDC, GLUL, GLYCTK, GRHPR, HAO1, HAO2, HOGA1, HYI, MCEE, MDH1, MDH2, MMUT, PCCA, PCCB, PGP, SHMT1, SHMT2

Column: Table_1.xlsx-Sheet1-Propanoate_Metabolism
Genes (32): ABAT, ACACA, ACACB, ACADM, ACAT1, ACAT2, ACSS1, ACSS2, ACSS3, ALDH6A1, BCKDHA, BCKDHB, DBT, DLD, ECHDC1, ECHS1, EHHADH, HADHA, HIBCH, LDHA, LDHAL6A, LDHAL6B, LDHB, LDHC, MCEE, MLYCD, MMUT, PCCA, PCCB, SUCLA2, SUCLG1, SUCLG2

Column: Table_1.xlsx-Sheet1-Butanoate_Metabolism
Genes (28): AACS, ABAT, ACADS, ACAT1, ACAT2, ACSM1, ACSM2A, ACSM2B, ACSM3, ACSM4, ACSM5, ACSM6, ALDH5A1, BDH1, BDH2, ECHS1, EHHADH, GAD1, GAD2, HADH, HADHA, HMGCL, HMGCLL1, HMGCS1, HMGCS2, L2HGDH, OXCT1, OXCT2

Column: Table_1.xlsx-Sheet1-Inositol_Phosphate_Metabolism
Genes (71): ALDH6A1, BPNT2, CDIPT, IMPA1, IMPA2, INPP1, INPP4A, INPP4B, INPP5A, INPP5B, INPP5D, INPP5E, INPP5J, INPP5K, INPPL1, IPMK, IPPK, ISYNA1, ITPK1, ITPKA, ITPKB, ITPKC, MINPP1, MIOX, MTM1, MTMR1, MTMR14, MTMR2, MTMR3, MTMR4, MTMR6, MTMR7, MTMR8, OCRL, PI4K2A, PI4K2B, PI4KA, PI4KB, PIK3C2A, PIK3C2B, PIK3C2G, PIK3C3, PIK3CA, PIK3CB, PIK3CD, PIK3CG, PIKFYVE, PIP4K2A, PIP4K2B, PIP4K2C, PIP5K1A, PIP5K1B, PIP5K1C, PIP5KL1, PLCB1, PLCB2, PLCB3, PLCB4, PLCD1, PLCD3, PLCD4, PLCE1, PLCG1, PLCG2, PLCH1, PLCH2, PLCZ1, PTEN, SYNJ1, SYNJ2, TPI1

Column: Table_1.xlsx-Sheet1-Oxidative_Phosphorylation
Genes (133): ATP12A, ATP4A, ATP4B, ATP5F1A, ATP5F1B, ATP5F1C, ATP5F1D, ATP5F1E, ATP5MC1, ATP5MC2, ATP5MC3, ATP5ME, ATP5MF, ATP5MG, ATP5PB, ATP5PD, ATP5PF, ATP5PO, ATP6AP1, ATP6V0A1, ATP6V0A2, ATP6V0A4, ATP6V0B, ATP6V0C, ATP6V0D1, ATP6V0D2, ATP6V0E1, ATP6V0E2, ATP6V1A, ATP6V1B1, ATP6V1B2, ATP6V1C1, ATP6V1C2, ATP6V1D, ATP6V1E1, ATP6V1E2, ATP6V1F, ATP6V1G1, ATP6V1G2, ATP6V1G3, ATP6V1H, COX10, COX11, COX15, COX17, COX4I1, COX4I2, COX5A, COX5B, COX6A1, COX6A2, COX6B1, COX6B2, COX6C, COX7A1, COX7A2, COX7A2L, COX7B, COX7B2, COX7C, COX8A, COX8C, COXFA4, COXFA4L2, CYC1, LHPP, MT-ATP6, MT-ATP8, MT-CO1, MT-CO2, MT-CO3, MT-CYB, MT-ND1, MT-ND2, MT-ND3, MT-ND4, MT-ND4L, MT-ND5, MT-ND6, NDUFA1, NDUFA10, NDUFA11, NDUFA12, NDUFA13, NDUFA2, NDUFA3, NDUFA5, NDUFA6, NDUFA7, NDUFA8, NDUFA9, NDUFAB1, NDUFB1, NDUFB10, NDUFB11, NDUFB2, NDUFB3, NDUFB4, NDUFB5, NDUFB6, NDUFB7, NDUFB8, NDUFB9, NDUFC1, NDUFC2, NDUFC2-KCTD14, NDUFS1, NDUFS2, NDUFS3, NDUFS4, NDUFS5, NDUFS6, NDUFS7, NDUFS8, NDUFV1, NDUFV2, NDUFV3, PPA1, PPA2, SDHA, SDHB, SDHC, SDHD, TCIRG1, UQCR10, UQCR11, UQCRB, UQCRC1, UQCRC2, UQCRFS1, UQCRH, UQCRHL, UQCRQ

Column: Table_1.xlsx-Sheet1-Nitrogen_Metabolism
Genes (17): CA1, CA12, CA13, CA14, CA2, CA3, CA4, CA5A, CA5B, CA6, CA7, CA8, CA9, CPS1, GLUD1, GLUD2, GLUL

Column: Table_1.xlsx-Sheet1-Sulfur_Metabolism
Genes (10): BPNT1, BPNT2, CYCS, ETHE1, MPST, PAPSS1, PAPSS2, SQOR, SUOX, TST

Column: Table_1.xlsx-Sheet1-Steroid_Biosynthesis
Genes (20): CEL, CYP24A1, CYP27B1, CYP2R1, CYP51A1, DHCR24, DHCR7, EBP, FAXDC2, FDFT1, HSD17B7, LIPA, LSS, MSMO1, NSDHL, SC5D, SOAT1, SOAT2, SQLE, TM7SF2

Column: Table_1.xlsx-Sheet1-Primary_Bile_Acid_Biosynthesis
Genes (16): ACOT8, ACOX2, AKR1C4, AKR1D1, AMACR, BAAT, CH25H, CYP27A1, CYP39A1, CYP7A1, CYP7B1, CYP8B1, HSD17B4, HSD3B7, SCP2, SLC27A5

Column: Table_1.xlsx-Sheet1-Steroid_Hormone_Biosynthesis
Genes (58): AKR1C1, AKR1C2, AKR1C3, AKR1C4, AKR1D1, COMT, CYP11A1, CYP11B1, CYP11B2, CYP17A1, CYP19A1, CYP1A1, CYP1A2, CYP1B1, CYP21A2, CYP2E1, CYP3A4, CYP3A5, CYP3A7, CYP3A7-CYP3A51P, CYP7A1, CYP7B1, HSD11B1, HSD11B2, HSD17B1, HSD17B12, HSD17B2, HSD17B3, HSD17B6, HSD17B7, HSD17B8, HSD3B1, HSD3B2, SRD5A1, SRD5A2, SRD5A3, STS, SULT1E1, SULT2B1, UGT1A1, UGT1A10, UGT1A3, UGT1A4, UGT1A5, UGT1A6, UGT1A7, UGT1A8, UGT1A9, UGT2A1, UGT2A2, UGT2A3, UGT2B10, UGT2B11, UGT2B15, UGT2B17, UGT2B28, UGT2B4, UGT2B7

Column: Table_1.xlsx-Sheet1-Glycerolipid_Metabolism
Genes (59): AGK, AGPAT1, AGPAT2, AGPAT3, AGPAT4, AGPAT5, AKR1A1, AKR1B1, AKR1B10, ALDH1B1, ALDH2, ALDH3A2, ALDH7A1, ALDH9A1, CEL, DGAT1, DGAT2, DGKA, DGKB, DGKD, DGKE, DGKG, DGKH, DGKI, DGKK, DGKQ, DGKZ, GK, GK2, GLA, GLYCTK, GPAM, GPAT2, GPAT3, GPAT4, LCLAT1, LIPC, LIPF, LIPG, LPIN1, LPIN2, LPIN3, LPL, MBOAT1, MBOAT2, MGLL, MOGAT1, MOGAT2, MOGAT3, PLPP1, PLPP2, PLPP3, PNLIP, PNLIPRP1, PNLIPRP2, PNLIPRP3, PNPLA2, PNPLA3, TKFC
